Source: Rummagene, which extracts columns of genes from supplementary tables. Genes are given as human symbols even where the study used another organism, and not in the table's order.

Genes (285): TYMS, TXNIP, CYP26B1, RPS12, CUL2, SMARCD3, CRISPLD1, TMEM208, JCHAIN, PKM, ERLIN2, EXOC8, HLA-DQA1, DUSP1, HOXD8, TPI1, DUSP6, COPZ2, CDKN1A, CPNE3, CMTM8, APEX2, THRA, AVPR1A, GNA13, POMC, MEF2C, LYZ, IGFBP4, LARP4, CALD1, CHURC1, NDUFB9, PLA2G1B, PTGIS, TIAL1, CA8, EEF1B2, RPS4X, GRHPR, TMEM87A, HIKESHI, KLF5, RALB, HOXA13, LDHD, LDB3, RPL30, ST3GAL2, HK1, RPS11, SERPINH1, SIX3, RBFOX2, CA2, HSPE1, HLA-DRA, SPARCL1, NEDD4, ZBTB17, CPM, FBLN1, VTI1B, C5, EIF4E, WFS1, SMIM8, SARAF, GSX2, MRPS7, CBX5, SOX9, EXOSC3, PGRMC1, MAPK6, SCG2, PIGS, COQ2, PBX2, MGAT4B, TCAP, GPAM, IL11RA, CCNT2, AFF4, APLF, RPS19, TIMM8A, RBPMS, FABP2, UAP1, TBCC, SLC1A3, GK, TRHDE, NOL7, RTKN, RPL11, SIRT2, CTSV, ENO3, UPP1, ALPL, PSMD8, CCT6A, PRDX1, SC5D, AUH, ALOX5AP, RPS24, CAPNS1, AKR1D1, BMPER, PEX11B, DCAF6, UBA52, STEAP4, RPL35, SKIC3, THYN1, MAP4K1, VPS4B, TAGLN, DUSP11, TNC, RPS15, HMGCR, BCL2L1, PICK1, TEAD1, SOD2, PGAM2, MARK4, AP1M2, ETFDH, SOCS3, SGK2, CFB, PAH, ORC5, RAI14, RPS7, CASP3, RRAS, SMG1, DDB1, RPL14, LMNA, GSTT1, SDHC, EIF2B4, TENT4A, EN2, TPM4, CBR1, ACTR10, RPL10, COMMD9, GAS1, TCF20, NACA, EPAS1, PTBP1, YBX1, SFTPC, CD302, PRX, RPL22, SPG7, TMSB4X, SEC23B, RPL27, MGP, MFAP2, UGDH, ENO1, NLGN1, NUDT9, ARF4, RPL29, PGLS, RPL17, PTMA, AXIN2, PDIA5, GAPDH, CSNK2A1, SLC6A2, WAC, TXLNB, RPL18, NAT1, RPS3A, HOXA3, NOVA2, CHTOP, ALB, ORC2, ENAH, TUBB2A, GNPDA1, SETD7, NUFIP1, HNF4A, KPNB1, UBR1, EIF5A, IL10, C3, PITX1, CKM, RPL23, LDB1, CISH, TIMMDC1, APPL2, EGR1, SNRPA, MYDGF, CAPZB, CXCR2, CPD, ATP5F1B, CYP4B1, MRPL45, RARA, S100A10, MECP2, TINAGL1, POLQ, BID, RPL21, RPS16, AAAS, EXOC6, PLEKHA1, FIP1L1, ACTG1, DCPH1, ACTB, PTGER1, RPS3, ZNF566, NELL2, EPS15, CPT1B, FAM110A, HIPK2, ING2, IL6, TSPO, IGFBP6, ARRB2, GALK1, DNAJA1, RPL26, RPL37, CALR, FARSB, HSF1, TOM1, DNMT1, CSTB, NDUFV1, OXCT1, IL6ST, OAZ2, USP38, CLIC1, CHL1, MME, NANS, TGS1, TSC22D1, SLC37A4, RPL19, RBM10, CCN2, SORT1, HUS1, CDK8, ZYX, CLASP1, PHACTR2, IRAK1
Column: 1751-0147-49-11-S1.xls-lung_uinf-inf_de-genes-gene_symbol
Caption: measured in the lung, liver and tracheobronchial lymph node. A total of 357 genes (**1**)  Additional file 1Differentially_expressed_genes. The file "Differentially_expressed_genes.xls" is a Microsoft Excel file and contains the worksheets "lung_uinf-inf_de-genes", "lymph_node_cont-inf_de-genes" and "liver_cont-inf_de-genes". Each worksheet contain the genes found to be significantly (fdr adjusted P-value < 0.05) differentially expressed  Click here for file

Genes (72): TENT5C, UACA, WNT2B, PPP1R1A, ORC2, NAGA, RAMP1, TRB, ELOVL4, PPM1A, UBA2, ZNF624, RPS4X, SLC50A1, MARVELD1, RPS5, TRA2B, TAF5, TPST2, LYRM2, DTWD2, LDB3, KBTBD2, RPL6, NCOA3, RBM15B, VTA1, AP3B2, MED4, WDR41, HNRNPLL, PPIC, TYRP1, KCTD20, LYZ, SLC49A4, SGCB, LAMC2, OAT, U2AF1, CELF4, ZMAT1, DHRS3, CRIP2, S100G, GOLGA3, DCUN1D1, RPS24, NEK4, NUDCD3, COL2A1, DSC2, ENSA, TUBG2, GNAO1, HOXA1, MYL11, ABCD4, GSTM4, BTBD8, CEP128, OPTN, RPL23A, COG4, FCHO2, ANKRD10, ADH4, CES3, DNAJA1, ITGB1, CTSB, TERF2
Column: 1751-0147-49-11-S1.xls-lymph_node_cont-inf_de-genes-gene_symbol

Genes (379): EVI2B, KLHL24, THADA, HECW1, PDE4B, CFHR2, PDE9A, METTL9, UBE2E2, PTGR2, BMP6, VTN, GSX1, GRSF1, LSM4, ARG1, VMP1, PAFAH2, TARDBP, VPS33A, ATP5MK, GDPD3, UBALD1, NCF2, SRSF10, CDK5RAP3, CHMP4B, KMT2E, AS3MT, MGME1, PFDN2, GALNT11, EMC1, DRAM2, DPF2, TAGLN2, ATP2B1, LDHB, ITGB1, CASK, RAP1A, CD52, ANGPTL2, SPRY2, SLC25A17, CNN1, COX7B, HIPK4, TEX264, EXOSC8, CTNND2, SERPINC1, SERINC1, SAA1, GLB1L, AHSG, EPHA3, TCAP, ALB, RSRP1, SCYL2, ABCB10, COL4A5, KITLG, SSH3, GTF2H4, CEACAM6, GOSR1, MPL, MARK1, GPX4, TOB1, VPS54, HPCAL4, ACVR1B, FCGR3B, APOH, CAMK2N1, COMMD5, EEF1A1, CBX3, RPL3L, TUBB2B, UBE3A, HOXD8, GC, G6PC1, HNRNPLL, ACADL, NRSN2, MUSTN1, UGT2B15, ZNF655, FTL, MALRD1, POLH, ITIH2, ECM2, CP, DST, SCN2A, CRLF3, CRP, SERPINA5, GSTP1, FHL2, DNAJB2, KRT5, SPAG16, TF, CCDC88C, TMEM60, CMTM7, FGB, CCL25, RAD51, ATP4A, MTERF1, LRRN2, FH, SLC7A11, HP, CEND1, RPS5, ZRANB2, CD8B, DCLRE1C, PLOD1, SORT1, ETNK1, TEKT4, UQCR11, HNRNPM, NRG1, ARHGEF15, BAX, PPIL3, SHOC2, EMC2, HNRNPA3, CLIC1, DYNLL1, STT3A, CAT, YIPF3, SPRR2F, CYP2E1, HPX, GCSAM, LCN15, USP9X, NUMB, GATM, SLC39A3, DPP7, RPP14, CPB2, GPR15, RUNX1, CFDP1, AFG1L, CTSB, PRORP, NUDT5, CPS1, TPT1, NIPSNAP2, AFAP1, CRBN, RPL7L1, DPY19L3, ACVR2A, ADSL, FOXF1, SLTM, SLC39A11, SPR, DCAF8, BAZ2A, ACTR2, SELENOP, SP110, SEMA4G, FBLN1, A2M, ISG15, CNN3, ECM1, RUBCNL, CHN2, GMPR2, SYN1, ATP5MC1, ADAMTS19, BATF3, MPDZ, ANGPT1, CUL5, FGA, RNASE4, PLXNA4, GCH1, LMNA, BRINP3, GOLPH3L, NAMPT, SYAP1, RPP40, MTHFS, CNOT4, PSMC6, MED18, TTC1, HSD11B1, GRIK2, TTR, IMPDH2, NAP1L5, VPS9D1, AOC2, NPRL2, TICAM2, NXPH2, ANKRD13B, TPM3, B3GAT1, H2BC13, ITGAM, TJP3, CLU, PLA2G4A, LPL, BTBD3, SAA2, GSTA2, SLC25A6, VPS13A, PRELP, DHRS7B, NPM1, SPP2, SULT2A1, CREBL2, NANOG, URI1, MYBL1, PLA2G12A, DACH1, AP3B1, COL19A1, SPTLC1, RPL27A, TRADD, KBTBD6, APOA1, ATP5F1E, ADH4, EMC6, ZNF630, DCLRE1A, LECT2, COQ2, ARCN1, LMBR1, ALAS1, HSD17B13, ITCH, SEC23A, RUFY3, VWA8, PTPRS, CLEC12A, SRRT, TMEM47, HYAL1, PRRC2A, PMS1, GALM, EIF4B, FAAP20, RPSA, COX15, SGMS1, ARHGAP5, NRXN3, DESI2, PPIE, BCLAF1, CADM2, RER1, FTH1, ALDOB, USP38, SENP3, SORD, FAR1, SEC31A, HBE1, PDXK, GPX5, TMBIM6, SLC35B3, CLASRP, ASS1, HEXIM1, RPS11, METTL25B, CREBBP, INHBC, AKR1D1, SHROOM2, FAM234B, YAF2, UGT2B4, NCOA3, H3-3B, PXN, OPHN1, ZNF704, GNG13, FAU, ZNF624, RBL1, SLC24A5, DOLK, MYOG, SCYL3, DDX3X, DHPS, RBM39, MEIS2, LARP4, ZFP3, SNX7, GPAT3, RAB22A, CNIH1, SNTG1, BICRAL, FAM110A, SAR1A, LIPH, ZFP28, HCAR2, APCS, EP400, SSTR5, NUDT9, ITGA6, CA13, MAPK6, GSKIP, HEXIM2, G6PC3, GPR61, SMAD6, LPAR6, HMGN2, CHMP5, DSE, FGG, MSMO1, APOC3, PLG, DNAH17, IYD, CAPRIN1, UQCRB, TM2D2, STX11, ARHGEF6, SLC37A4, SORBS2, GOLPH3, YRDC, CBLN4, TTLL5, ALDOA, C8B
Column: 1751-0147-49-11-S1.xls-liver_cont-inf_de-genes-gene_symbol

Paper: PMC1868913
